Paper: PMC13732929
Source: Rummagene, which extracts columns of genes from supplementary tables. Genes are given as human symbols even where the study used another organism, and not in the table's order.

Column: 12943_2026_2757_MOESM4_ESM.xlsx-RNAseq_counts-gene_id; 12943_2026_2757_MOESM4_ESM.xlsx-RNAseq_counts-gene_name; 12943_2026_2757_MOESM4_ESM.xlsx-CRISPR_screen_counts-gene; 12943_2026_2757_MOESM4_ESM.xlsx-CRISPR_screen_scores-id
Genes (14): SLC16A8, SLC16A10, SLC16A6, SLC16A1, SLC16A3, SLC16A7, SLC16A9, SLC16A2, SLC16A4, SLC16A12, SLC16A11, SLC16A14, SLC16A5, SLC16A13

Column: 12943_2026_2757_MOESM4_ESM.xlsx-RNAseq_counts-prot_name; 12943_2026_2757_MOESM4_ESM.xlsx-CRISPR_screen_scores-prot_name
Genes (8): SLC16A11, SLC16A10, SLC16A7, SLC16A14, SLC16A9, SLC16A13, SLC16A12, SLC16A2

Column: 12943_2026_2757_MOESM5_ESM.xlsx-Heatmaps_gene_sets-Electron_transport_chain
Genes (25): COX17, UQCRH, ATP6V1C2, ATP5ME, ATP1B2, ATP5MC3, NDUFA6, ATP1A3, NDUFA13, COX6B1, COX5A, ATPAF1, COX5B, NDUFB9, SDHB, ATP5F1B, ATP2B1, ATP2A1, NDUFB3, SDHAF4, ATP5MC1, SDHA, UQCRFS1, ATP1B1, NDUFA5

Column: 12943_2026_2757_MOESM5_ESM.xlsx-Heatmaps_gene_sets-Mitochondrial_biogenesis
Genes (94): PERM1, TBL1XR1, GLUD1, APOOL, ATP5F1A, HDAC3, CHCHD6, NRF1, PRKAB1, ATP5PF, CRTC3, ATP5MC2, DNAJC11, CALM1, SIRT3, GABPA, MT-ATP6, HSPA9, MTERF1, TMEM11, MED1, SAMM50, ATF2, ATP5PD, MICOS13, CHCHD3, HCFC1, POLRMT, GABPB1, NR1D1, CYCS, SMARCD3, CRTC2, MTX1, NCOA1, CAMK4, ALAS1, USP46, TGS1, SIRT4, ATP5MG, ATP5ME, MTX2, PPARGC1B, IDH2, IMMT, NCOA2, CREB1, TFB2M, RXRA, PRKAB2, ATP5MJ, ATP5MF, TFAM, PRKAA2, MICOS10, ATP5F1B, CREBBP, ATP5PO, CHD9, ATP5F1E, PPARA, PPRC1, SOD2, TWNK, GLUD2, PPARGC1A, ATP5PB, ATP5F1D, MEF2D, MEF2C, SSBP1, TBL1X, NCOA6, PRKAG2, SIRT5, ATP5MC1, ATP5MC3, MAPK14, ESRRA, MAPK11, ATP5F1C, PRKAG1, DMAC2L, HELZ2, APOO, POLG2, MAPK12, CARM1, CRTC1, MT-ATP8, TFB1M, ACSS2, ATP5MK

Column: 12943_2026_2757_MOESM5_ESM.xlsx-Heatmaps_gene_sets-OXPHOS
Genes (118): UQCR10, UQCRH, ATP6V1F, MT-ATP6, ATP6V1C1, CYC1, MT-ND4L, ATP6V1B1, NDUFA9, SDHA, ATP5PO, MT-CO1, NDUFB10, ATP6V0E1, NDUFC2, ATP5MF, NDUFAB1, MT-ND5, NDUFB3, COX5B, COX8A, LHPP, NDUFB7, COX15, COX7B, ATP6V1H, COX17, MT-CO3, COX11, TCIRG1, COX7C, ATP6V1G2, UQCRQ, NDUFA10, NDUFS6, NDUFS3, ATP6V1D, ATP6V0E2, ATP6V0C, UQCRC2, NDUFA1, ATP6V1C2, NDUFS2, PPA1, MT-ND1, SDHB, COX6A1, COX6B1, NDUFB2, UQCRHL, MT-ND4, COXFA4, ATP5PD, ATP5ME, NDUFA11, NDUFB5, COX7B2, NDUFB9, ATP6V1A, ATP6V0A1, ATP6V1E1, ATP12A, COX7A2, CS, ATP5MC2, COX10, ATP5PF, PPA2, ATP5F1B, NDUFS8, NDUFS1, ATP6V1E2, COX6C, MT-ND6, NDUFA7, COX5A, MT-ATP8, ATP6V0B, NDUFB1, UQCRC1, ATP5MG, NDUFA3, MDH2, ATP5PB, MT-ND3, ATP5F1D, NDUFS7, NDUFA5, COX4I1, UQCRB, UQCR11, NDUFS4, NDUFC1, ATP5MC3, MT-ND2, ATP5F1E, ATP6V0D1, SDHC, SDHD, NDUFA6, ATP6V1B2, NDUFB8, ATP6V1G1, NDUFS5, NDUFB4, COX7A2L, ATP6AP1, MT-CYB, ATP5F1A, NDUFA8, NDUFA2, NDUFB6, ATP5F1C, ATP5MC1, MT-CO2, ATP6V0A2, UQCRFS1, ATP6V0A4

Column: 12943_2026_2757_MOESM5_ESM.xlsx-Heatmaps_gene_sets-Fatty_acid_oxidation
Genes (37): ACOT9, HADHB, PCCB, PCTP, MMUT, ACSM6, ACADVL, MMAA, ECHS1, ACOT7, PCCA, ACAD10, ACOT11, THEM5, ACOT2, ACSM3, ACOT13, ECI1, ACOT12, NDUFAB1, MECR, ACAA2, ACADS, DBI, HADHA, ACSF2, ACAD11, DECR1, HADH, ACADL, THEM4, ACBD7, MCAT, MCEE, ACBD6, ACOT1, ACADM

Column: 12943_2026_2757_MOESM5_ESM.xlsx-Heatmaps_gene_sets-Glycolysis
Genes (65): HK1, PFKFB4, PRKACB, BPGM, ALDOC, NUP85, NUP155, PGK1, GPI, NUP160, NUP210, PPP2R5D, HK2, NUP153, TPR, PFKM, NUP214, NUP58, ENO1, RAE1, ENO3, PFKL, PGM2L1, PPP2R1A, NUP37, POM121C, GNPDA1, NUP188, NUP35, AAAS, SEH1L, SEC13, PFKFB2, NDC1, PPP2CB, PFKP, GAPDH, POM121, NUP42, PPP2R1B, NUP62, HKDC1, NUP88, GAPDHS, NUP205, PKLR, NUP50, PGP, NUP98, NUP133, TPI1, GNPDA2, PRKACA, ENO2, RANBP2, PGAM1, NUP93, ALDOA, PPP2CA, NUP107, NUP43, NUP54, PFKFB3, ADPGK, PKM

Column: 12943_2026_2757_MOESM5_ESM.xlsx-Heatmaps_gene_sets-Fatty_acid_synthesis
Genes (35): PPT2, ELOVL1, ACLY, ELOVL3, MORC2, PPT1, ELOVL5, ELOVL2, TECR, ELOVL4, ACSBG1, ACSL4, ACSF3, FASN, SCD5, SLC27A2, HACD2, ACSL6, ACACA, ELOVL7, HSD17B12, CBR4, SLC27A3, HTD2, ACSL5, SREBF2, HSD17B8, ACSL1, ACSL3, HACD3, SLC25A1, ELOVL6, SCD, HACD1, MYC

Column: 12943_2026_2757_MOESM5_ESM.xlsx-Heatmaps_gene_sets-WNT_beta-catenin_signaling
Genes (42): PSEN2, CSNK1E, NUMB, TCF7, NOTCH4, RBPJ, WNT5B, DVL2, HDAC11, MYC, NKD1, CTNNB1, HEY1, MAML1, LEF1, JAG1, WNT1, NOTCH1, FRAT1, NCOR2, DKK4, HDAC5, JAG2, FZD1, NCSTN, DLL1, WNT6, PTCH1, SKP2, FZD8, HEY2, CCND2, DKK1, HDAC2, ADAM17, AXIN1, AXIN2, GNAI1, PPARD, TP53, KAT2A, CUL1
